Paper: PMC10603129
Source: Rummagene, which extracts columns of genes from supplementary tables. Genes are given as human symbols even where the study used another organism, and not in the table's order.

Column: 41598_2023_Article_45543.nxml--Unnamed_0
Caption: judge the optimization ability of the algorithm. The simulation results are shown in Table **5**  Results of benchmark functionsMaxF1CPSOIPSOMPSOF2F3F4F5F6F7F8F9F10F11F12
Genes (9): F2, F9, ATP5PF, F5, F7, F10, F12, F3, F11

Column: 41598_2023_Article_45543.nxml--Func
Caption: judge the optimization ability of the algorithm. The simulation results are shown in Table **5**  Results of benchmark functionsMaxF1CPSOIPSOMPSOF2F3F4F5F6F7F8F9F10F11F12
Genes (10): F9, F3, ATP5PF, F10, F2, F8, F5, F12, F11, F7
